Source: Rummagene, which extracts columns of genes from supplementary tables. Genes are given as human symbols even where the study used another organism, and not in the table's order.

Genes (21): ANKRD13D CALY CCDC28B EWSR1 FAM168A FILIP1 FKTN GPD2 GRM3 ITPA KIF16B LIN7B MINDY3 NDUFB9 NPY5R P4HTM PDIA6 PNCK SH3BP5 TTLL7 VGLL4
Column: 42003_2018_277_MOESM9_ESM.xlsx-HD_Bioset_9-GSE64810
Caption: Supplementary Data 7

Genes (50): ASCC3 BRMS1 CCDC22 CRABP2 CTNND1 CUEDC2 CXXC5 DAPK3 DDX39A DDX56 ERCC1 FBL FNTB GET4 GMFG GTPBP2 HBP1 KLC4 KLF10 LIX1L MAP2K3 MPLKIP MRPL51 NAB1 NFKBIB NUP155 PAPOLA PATL1 PCBP3 PIH1D1 PPP4R2 PSMD5 PTPN12 RAB32 RASGRP1 RBL1 RBM4 RNF217 ROCK2 SCARB2 SCLT1 SMC6 SNRPB STT3B THG1L UBE2H VIRMA XPO4 ZNF281 ZNF521
Column: 42003_2018_277_MOESM9_ESM.xlsx-HD_Bioset_9-Unnamed_6
Caption: Supplementary Data 7

Genes (21): BLM CASP6 CCNF CDCA7 CDT1 CTNNAL1 FEN1 FKBP5 GINS3 GINS4 GMNN LOXL1 MCM2 MCM7 NCAPD2 PCNA POLE2 SHC1 SNRPB ZW10 ZYX
Column: 42003_2018_277_MOESM11_ESM.xlsx-PD_Bioset_1-Unnamed_6
Caption: Supplementary Data 9

Genes (14): AKIP1 ATP1B1 CALM1 CRYZL1 DEGS1 DSEL ESYT3 ETFRF1 GALNT14 GNAL KCNAB1 PCDH20 RNF19A SLC1A3
Column: 42003_2018_277_MOESM11_ESM.xlsx-PD_Bioset_2-GSE30792
Caption: Supplementary Data 9

Genes (8): CDKN3 CTPS2 FGFRL1 INCENP MTAP PIDD1 RHBDL3 SLC47A1
Column: 42003_2018_277_MOESM11_ESM.xlsx-PD_Bioset_2-Unnamed_6
Caption: Supplementary Data 9

Genes (7): ANKRD6 DEGS1 FAM81A NTRK2 NXPH1 RASA3 SLC6A6
Column: 42003_2018_277_MOESM11_ESM.xlsx-PD_Bioset_3-GSE99253
Caption: Supplementary Data 9

Genes (10): CCNG2 GADD45G HES1 KLHL24 PAFAH1B2 PLIN2 RBMS1 SLC7A3 TUBB6 XRN1
Column: 42003_2018_277_MOESM11_ESM.xlsx-PD_Bioset_3-Unnamed_6
Caption: Supplementary Data 9

Genes (36): ABHD12 ABI1 ACOT4 ADHFE1 AKIP1 ALDOC ANKDD1A ARGLU1 ARL3 BCAN CAMKK2 CRYZL1 CSAD DEGS1 DLG3 ELOVL4 FGF13 GABBR1 GATM GBE1 GPR176 GRB14 IDUA KCNN2 KIFC2 LMO7 NDUFB9 OLFM1 PIK3IP1 PLPPR4 RAPGEF5 RBM5 RTN1 SH3BGR SMARCA2 WSB1
Column: 42003_2018_277_MOESM11_ESM.xlsx-PD_Bioset_4-GSE89883
Caption: Supplementary Data 9

Genes (56): AKAP12 ALDH16A1 ASF1A CALD1 CAV1 CCDC91 CCL2 CCNG2 CENPK CGGBP1 COPZ1 CSNK2A2 CTSK CUEDC2 DDX17 DNMT3B DYRK3 EAPP ELL2 ERCC1 EXOC5 FANCA FAXDC2 FHL2 FHOD1 HES1 HMG20B KIF22 LAMB2 LIX1L LPAR6 MCL1 MCM7 NAA50 NIFK NUP155 PAFAH1B2 PATL1 PDCL PDLIM1 PIDD1 PRP4K QPRT RBPJ RIF1 SERP1 SLC25A37 SREK1IP1 STAG2 STK38L TARS1 TTF2 WIPI1 XPO4 YME1L1 ZFP36L2
Column: 42003_2018_277_MOESM11_ESM.xlsx-PD_Bioset_4-Unnamed_6
Caption: Supplementary Data 9

Genes (22): CAMK2A DCDC2 DEGS1 DIPK1A GPM6A GRIA2 LMO3 LPIN2 MAOB NPTN NPY1R NRSN1 PCSK5 PKD1 PLCD3 PNCK PRODH RAPGEF5 SLC12A5 SPTSSB TRPM3 VGLL4
Column: 42003_2018_277_MOESM11_ESM.xlsx-PD_Bioset_5-GSE62642
Caption: Supplementary Data 9

Genes (34): ANGPTL4 BAZ2A CA12 CASP7 CAV1 CCL2 CTSC DGKB EPB41 EPHA7 FZD6 GLCCI1 GLMP KCNN1 KLHL24 LAMB2 LOXL1 MAMDC2 MDM2 MYOF NEDD9 PCBP4 PDLIM1 PHF8 PROCR RAB32 RBM47 RHBDL3 SMAD4 SOX11 SULF2 TNFRSF12A TNFRSF1A TUBB6
Column: 42003_2018_277_MOESM11_ESM.xlsx-PD_Bioset_5-Unnamed_6
Caption: Supplementary Data 9

Genes (19): ABI1 ACOT7 ACSBG1 ACSL4 ATP1B1 BID DOCK10 MMP24 NCDN RAPGEF5 RFT1 SERPINI1 SLC9A6 SMARCA2 SORL1 SULT1A1 TMEM14A TSPAN7 TSPYL1
Column: 42003_2018_277_MOESM11_ESM.xlsx-PD_Bioset_6-GSE77663
Caption: Supplementary Data 9

Genes (44): ALG8 ARID4B ATP11B BRMS1 C3orf38 CAPRIN1 CCAR1 CDK12 CDV3 CHST10 CISD2 CSNK2A2 CTSC DNMT3A DUSP11 E2F5 ENO1 EXOSC9 FAM53C FHL2 GET4 GINS3 HMG20B HMGCL HSPB1 INPP5A IPO7 KLHL24 MAMDC2 MCM7 MYBL2 NFKB2 PIGM PPHLN1 PRKDC SDE2 SLC39A1 SMG8 SPDL1 SYS1 TNPO1 UBTD2 USP38 VCL
Column: 42003_2018_277_MOESM11_ESM.xlsx-PD_Bioset_6-Unnamed_6
Caption: Supplementary Data 9

Genes (5): ALDH16A1 CDK1 MND1 NUF2 UBE2T
Column: 42003_2018_277_MOESM11_ESM.xlsx-PD_Bioset_7-Unnamed_6
Caption: Supplementary Data 9

Genes (86): ABHD6 ACOT4 ADCY8 AJAP1 ALCAM ARGLU1 ASIC2 CALM3 CAMTA2 CCDC191 CLASP2 CMTM5 CPLX2 CRYZL1 CSDC2 CTXN1 DCLK1 DIPK1A DOCK9 DOK6 ECE2 EIF4E3 EPHA4 EPHA5 ETV1 FAAH FGF13 FKTN GALNT18 GBE1 GDAP1 GRIA4 GUCY1B1 HGSNAT IGFBP5 ITPA ITSN2 JAKMIP1 KCNJ6 KCTD4 KIZ LARP6 LGALS8 LIMCH1 LMO3 LMO7 MBP MINDY3 MTSS1 NCAM1 NDRG1 NDRG2 NR3C2 NTM PAQR6 PCDH20 PDIA6 PGM2L1 PIK3IP1 PKD1 PLCXD2 RAB3A RASA3 RERG REV3L RIMKLA ROGDI SCN3B SEC14L2 SEMA4D SEMA6D SH3BP5 SLC15A2 SLC48A1 SLC6A1 SMTN SNCA SORL1 SSTR2 SYT17 TLCD1 TPST2 TUBB2A VGLL4 WDSUB1 ZBTB20
Column: 42003_2018_277_MOESM11_ESM.xlsx-PD_Bioset_8-GSE7621
Caption: Supplementary Data 9

Genes (130): AFDN AFF3 AGO2 ANGPT2 ANKS1A ANP32E ARPP19 ASL BAZ1A BLM BNIP2 BUB3 BZW1 CAD CALD1 CARHSP1 CASP7 CBLN1 CCAR1 CDK2AP1 CDKN2C CDKN3 CGGBP1 CNOT11 CNOT6 CREM CTSC CUX1 CXXC5 DAPK3 DDX17 DOT1L DRG2 ELAVL1 ENTPD1 ENY2 ERRFI1 FHL1 FNTB FOXK2 FOXO4 FRMD5 GALNT2 GCFC2 GLCCI1 HBP1 HILPDA HSF2 HSPB1 IPO7 IQGAP1 JADE1 KDM5A KIF22 KLHL24 LAMA4 LAS1L LBH LIX1L LOXL1 LYAR MAP3K20 MAPRE1 MCM7 METAP2 MKLN1 MPLKIP NCAPD2 NSD2 NUDT5 PAPOLA PAXIP1 PDS5A PHF2 PHF8 PIDD1 PLOD1 PMEPA1 POGK PPHLN1 PPP4R2 PPP4R3A PRP4K PSMA3 PTBP1 PTP4A1 RBBP5 RBM4 RBMS1 RBP1 RHBDL3 RIOK3 RNF114 RNLS RUFY1 RYBP SDC1 SERP1 SLC47A1 SLC7A6 SP1 SREK1IP1 SRSF4 STAG2 STC2 STT3B SULF2 SYNCRIP TAF5 TEX30 TLN1 TNIP2 TNPO1 TNS1 TOR1AIP2 TOX4 TP53 TPBG UBE2D3 UBE2Q2 VCAN VEZF1 WDR41 WWC3 XPO1 ZBTB44 ZNF281 ZNF521 ZNF585A ZW10
Column: 42003_2018_277_MOESM11_ESM.xlsx-PD_Bioset_8-Unnamed_6
Caption: Supplementary Data 9

Genes (29): ABHD6 ACOT7 ADD3 ATP1B1 ATP6AP1 BEX1 CALM3 CALY CSDC2 FGF13 FXYD6 GLS GNAL GUCY1B1 ICA1 IGFBP5 LGALS8 LIN7B NCALD NCAM1 RAB3A RAP1GAP2 RIT2 SLC4A3 SNCB STMN2 TACC2 TUBB2A VGLL4
Column: 42003_2018_277_MOESM11_ESM.xlsx-PD_Bioset_10-GSE20164
Caption: Supplementary Data 9

Genes (17): CAV1 CBLN1 CCNG2 CERK DNASE1L1 EHD2 ERCC1 LBH LIMD1 MAPRE1 PLOD2 RLIM SDC1 SERP1 SLC7A8 TGM2 VIM
Column: 42003_2018_277_MOESM11_ESM.xlsx-PD_Bioset_10-Unnamed_6
Caption: Supplementary Data 9

Genes (118): ABHD8 ACAT1 ADGRB3 ADORA1 AKAP7 ALCAM ALDH1L1 ANKRD6 ARL3 ARPC2 BBS1 BEND6 BID C8orf34 CACNA1A CACNA1B CAMK2B CAMK2G CAMK4 CAMKK2 CARMIL1 CHN1 CHRM3 CLASP2 CLCN4 CNDP2 CNR1 CPNE6 CRYZL1 CSAD CTNNA2 DCLK1 DLK2 DNAH2 DSEL EGFR EIF4E3 ELOVL4 ENOPH1 EPB41L3 EPHA5 GBE1 GDA GDAP1 GPD2 GPLD1 GPR155 GPR176 GRIA2 GRIA4 GRM1 GRM4 IBTK ITFG1 ITGB4 KCNAB1 KCNH4 KIFAP3 KIZ KLHL32 LARP6 LGALS8 LIMCH1 LIN7B LNX1 MDGA2 MGAT5B MINDY3 MRPL48 MYCBP2 NCAM2 NCDN NMRK1 NRXN1 NTF3 NXPH1 OLFM1 OSBP2 PFKFB2 PITPNM2 PLCD3 PLXNC1 PRLR PTPRD RAB40B RBKS RETREG1 RIMKLA RIOX2 RIT2 RNF19A RNF207 RRAGB RSPH10B RTN4 RYR2 SEMA6B SERINC1 SFXN5 SH3BP5 SIN3B SNCA SNRPN SNX14 SORL1 SPEG SRPK2 STIM2 STX7 SUB1 SULT1A1 TBKBP1 TRPM3 TTLL3 TTLL7 UNC5C WASF1 WSB1
Column: 42003_2018_277_MOESM11_ESM.xlsx-PD_Bioset_11-GSE20141
Caption: Supplementary Data 9

Genes (141): ADGRG1 AFF3 AGO2 ALG8 ANPEP ARL6IP5 ARPP19 ATP11B BBX BLOC1S6 BMP1 BZW1 CAPRIN1 CBFB CBLL1 CCDC91 CCL2 CD93 CDC5L CDH23 CGGBP1 CIT CLIC1 COMMD8 COQ8B COX16 CPSF2 CRB3 CREB1 CUX1 CXXC5 DDX56 DNASE2 EMP2 EMP3 ENAH ENTPD1 ENY2 FANCA FBXO21 FGFRL1 FKBP10 GCFC2 GEMIN5 GINS4 HES1 HSF2 IL13RA1 INCENP INTS11 IPO7 ITFG2 IWS1 KATNAL1 KCNN1 KDM5B KDM6B LAMA4 LLGL1 LMAN1 LMNA LOX LOXL1 MAFF MAP2K3 MAPK6 MDM2 MKLN1 MTAP NAA15 NAA50 NIBAN2 NOTCH1 NPAT PBDC1 PCNA PDCD4 PDCL PDS5A PHF8 PLIN2 POGLUT2 POLG PPM1A PRKD2 PRP4K PRSS23 PSIP1 PSMA3 PTP4A1 PUM2 RAB34 RBM47 RBMS2 RIF1 RIOK3 RLIM RPS6KA3 SCARB2 SDE2 SERINC2 SF3A1 SMAD2 SMARCA5 SMC6 SNX2 SOX11 SREK1 SRSF4 SULF2 SYDE1 SYNCRIP TAF5 TARS1 TAX1BP3 TBC1D15 TCF19 TES TGFB1I1 TGM2 TINF2 TLN1 TMEM14C TNS1 TOX4 TP53 TPBG TRIM33 TSTD2 UBE2G1 UBE2H UBE2Q2 USO1 VASP VCL WDR36 XBP1 XPO1 YME1L1 ZFP36L2 ZNF777
Column: 42003_2018_277_MOESM11_ESM.xlsx-PD_Bioset_11-Unnamed_6
Caption: Supplementary Data 9

Genes (19): AGAP3 CALM1 CAMK2A CLMP CMTM5 COA7 DAPK1 ITPR1 MGST3 NMB PAQR6 PDIA6 PKIB PON2 SCN2A SLC6A6 SPARCL1 TUBB2A UNC5C
Column: 42003_2018_277_MOESM11_ESM.xlsx-PD_Bioset_12-GSE20146
Caption: Supplementary Data 9

Genes (45): AFF3 ALAS2 CASP6 CDKN1A CEP85 CREM E2F6 EDNRA EMP1 ENO1 FANCA FKBP10 HSPB1 KLF6 LURAP1L MAFF MCL1 MDFIC MND1 MSI2 MYO9B OTULINL PAPOLA PCBP4 PIGM PLIN2 PLOD2 PRPF38B PTP4A1 RBM15B RBMS2 SCLT1 SESN3 SF3A1 SHROOM3 SLC2A1 SLC3A2 SOX11 SYNCRIP TP53 TYMS UBE2D3 VRK1 XPO1 ZNF219
Column: 42003_2018_277_MOESM11_ESM.xlsx-PD_Bioset_12-Unnamed_6
Caption: Supplementary Data 9

Genes (17): CALB1 CAMK2G DCLK1 GAS7 GNAL ITSN2 LGALS8 LIN7B LRRC49 NCOA1 NEFL PIK3IP1 PRKCB RBFOX1 SNCA TPST2 VGLL4
Column: 42003_2018_277_MOESM11_ESM.xlsx-PD_Bioset_13-GSE20291
Caption: Supplementary Data 9

Genes (16): CUX1 ELAVL1 HSPB1 KCNK10 MYOF PTBP1 PTP4A1 RASGRP1 SLC7A5 TGFB1I1 TNIP2 TOX4 TPBG VCL VRK1 ZNF410
Column: 42003_2018_277_MOESM11_ESM.xlsx-PD_Bioset_13-Unnamed_6
Caption: Supplementary Data 9

Genes (69): ABCA2 ACAT1 ADAP1 ADCY8 AJAP1 ANKRD6 AQP4 ARL3 BEX1 CALM1 CARMIL1 CHN1 CRYZL1 CTNNA2 DCLK1 FABP3 FGF13 FRY GAS7 GBE1 GNAL GPM6A GPRASP1 GRIA1 GUCY1B1 IGFBP5 ITPR1 KCNJ6 LARP6 LGALS8 LIN7B LMO3 LRRC49 MAP4 MAPT MBP NAP1L2 NCAM1 NCOA1 NEFL NRXN1 OLFM1 PCLO PFKM PIK3IP1 PIP5K1B PKD1 PLEKHB1 PLPPR4 PTPRD RALYL RAP1GAP2 RAPGEF5 RBKS RBM5 RIOX2 SEMA4D SHANK2 SLC24A3 SLC4A4 SMTN SNAP25 SNCA STMN2 SUB1 TPST2 TRIM14 TUBB2A YWHAE
Column: 42003_2018_277_MOESM11_ESM.xlsx-PD_Bioset_14-GSE20292
Caption: Supplementary Data 9

Genes (61): ABCA8 ABL1 ACTN4 ADAMTS1 ADAMTS9 BGN CA12 CBLN1 CERK COL18A1 CTNND1 CUX1 DDX39A FNTB FXYD5 GTF3C1 H2AX HMG20B INTS11 KDM6B LAMB2 LRRFIP1 MAFF MCM7 MYH10 MYO9B NES NFKB1 NUP214 ORC3 PDCD4 PHF2 PIDD1 PLOD1 PRC1 PSMD5 PTBP1 PTP4A1 RAD54L2 RBMS1 RBX1 RNF114 RRP1B SDC1 SHC1 SLC7A5 SUPT4H1 SYNCRIP TAX1BP3 TCOF1 TNIP2 TNS1 TOR1AIP2 TPBG TXLNA VCAN VCL VRK1 WWC3 ZDHHC3 ZYX
Column: 42003_2018_277_MOESM11_ESM.xlsx-PD_Bioset_14-Unnamed_6
Caption: Supplementary Data 9

Genes (132): ABI1 ACOT7 ACSBG1 ADGRB3 AJAP1 ALCAM ANKRD6 ARPC2 ASAH1 ASIC2 ASTN1 ATP1B1 ATP2A2 ATP2B3 ATP6AP1 B3GALNT1 BEX1 CALB1 CALM1 CALM2 CALM3 CHN1 CHRM3 CLASP2 CLTA COPS7A CPNE6 CRYM CRYZL1 CYCS DCLK1 DIPK1A DLG3 DYNC1I1 ELOVL4 EPB41L3 EPHA4 EPHA5 FAM107A FAM168A FGF13 GABRA5 GABRG2 GAS7 GLS GNAL GPM6A GPM6B GPRASP1 GUCY1B1 HPCAL4 ICA1 ITFG1 ITGB4 ITPR1 ITSN2 KCNAB1 KIFAP3 KIFC3 LGALS8 LRRC49 MAP4 MAPT MEF2C MINDY3 MYCBP2 NAP1L2 NCALD NCAM1 NCOA1 NDRG1 NEFL NELL1 NPTN NRXN1 NTRK2 OLFM1 OXCT1 PCLO PCSK5 PDIA6 PFKM PIP5K1B PITPNM1 PLEKHB1 PLPPR4 PPP1R26 PRKCB PRNP RAP1GAP2 RAPGEF5 RBFOX1 RIOX2 RRAGB RTN1 RTN3 RTN4 RUNX1T1 SCG3 SCG5 SCN2A SCN3B SCN8A SERINC1 SERPINI1 SEZ6L2 SH3BP5 SHANK2 SLC1A3 SLC22A17 SLC9A6 SMARCA2 SMTN SNAP25 SNCA SOD1 SORL1 SRPK2 STMN2 SUB1 SYT17 TCEAL1 TMEM14A TRPC1 TSPYL1 TTLL3 TUBB2A VGLL4 WASF1 WDR47 WSB1 WSB2
Column: 42003_2018_277_MOESM11_ESM.xlsx-PD_Bioset_15-GSE20168
Caption: Supplementary Data 9

Genes (120): ADAMTS9 ADGRG1 ARHGEF40 ARL6IP5 ARMC1 ARPP19 ASF1A BGN BMP1 BUB3 CCDC91 CCL2 CCNG2 CDC5L CDKN2C CHMP1B CITED2 CKAP4 CLIC1 CMTM6 COMMD8 CUEDC2 CUX1 DDX17 DDX39A DGKB DNASE2 EAPP EFS EHD2 EMP2 EMP3 EPRS1 FAF2 FBXO21 FHL1 FLNA FLNC FOXO4 FZD3 HIPK2 HMG20B HSPB1 IFITM1 INHBB IPO5 IPO7 IQGAP1 KDM6B LAS1L LMAN2 LMNA LRRFIP1 LRRFIP2 MAP2K3 MAPK6 MCL1 MCM7 MKLN1 MLEC MYH10 MYO9B NAA15 NES NOTCH1 NSD2 ORC3 PCBP4 PDCD4 PDLIM5 PIDD1 PLOD1 POLE3 POLG PRKDC PRPF18 PSIP1 PSMD8 PTBP1 PTP4A1 PXN RAB27A RAD54L2 RAI14 RASGRP1 RBM38 RBPJ RPS6KA1 RRP1B RYBP SCARB2 SERPING1 SGPL1 SHC1 SLC25A37 SLC39A6 SLC3A2 SLC7A5 SMAD1 SMARCA5 SMNDC1 SYNCRIP TAX1BP3 TGM2 TNFRSF1A TNIP1 TNIP2 TNS1 TOR1AIP2 TSPO UBE2D3 UBE2G1 UNC45A USO1 VCAN VCL VEZF1 VRK1 YME1L1 ZFP36L2
Column: 42003_2018_277_MOESM11_ESM.xlsx-PD_Bioset_15-Unnamed_6
Caption: Supplementary Data 9

Genes (48): ABCC8 ADCY8 AKAP5 ANKRD13D ASTN1 ATP1B1 ATP2A2 CABCOCO1 CACNA1B CDS1 CPNE6 DZIP1 ECE2 EEPD1 ESYT3 GPR37 GPR37L1 GRIA4 HGSNAT HPCA IDUA ITM2C KALRN KCNH4 KIZ MBP MOXD1 MYCBP2 NAAA NUDT4 PIK3IP1 PITPNM2 PKD1 PTPRD RFT1 RIOX2 RNF207 RYR2 SEMA6D SLC35F2 SORL1 SPEG SPRYD4 SYNPR TRIM14 TRPM3 TTLL7 ZNF385B
Column: 42003_2018_277_MOESM11_ESM.xlsx-PD_Bioset_16-GSE24378
Caption: Supplementary Data 9

Genes (59): ABCA8 AFF3 ANGPTL4 ARAF ASAP1 BAZ2A BBX BRMS1 CA12 CDV3 CHMP1B COL4A2 DDX39A DDX56 EDNRA ERCC1 FBXO10 GCFC2 GET4 GMPPB HDLBP INPP5A IPO5 IQGAP1 JADE1 LHFPL6 LMAN2 LMNA MAPKAPK2 MRPL44 NFKB1 NXPH4 PDCL PDS5A PTPRF RAB27A RBP1 RNF40 SDC1 SF3A1 SHC1 SHROOM3 SLC25A37 SLC47A1 SOX11 STC2 STT3B SYNCRIP TAF5 TGM2 TOR1AIP2 TSPAN6 UBE2H UBTD2 UCK2 VWF WAPL ZNF521 ZW10
Column: 42003_2018_277_MOESM11_ESM.xlsx-PD_Bioset_16-Unnamed_6
Caption: Supplementary Data 9

Genes (575): ABCA2 ABCC8 ABHD12 ABHD6 ABHD8 ABI1 ABLIM3 ACAT1 ACBD4 ACOT4 ACOT7 ACSBG1 ACSL1 ACSL4 ADAM11 ADAP1 ADCY8 ADD3 ADGRA1 ADGRB2 ADGRB3 ADHFE1 ADORA1 ADRA1D AGAP1 AGAP3 AGT AIFM3 AJAP1 AKAP19 AKAP5 AKAP7 AKIP1 ALCAM ALDH1L1 ALDH2 ALDOC AMIGO1 ANKDD1A ANKMY2 ANKRD13D ANKRD6 ANO3 APC2 APOE AQP4 ARFGEF1 ARGLU1 ARHGAP20 ARHGEF28 ARHGEF3 ARL3 ARPC2 ASAH1 ASIC1 ASIC2 ASTN1 ATP1A1 ATP1A2 ATP1B1 ATP1B2 ATP2A2 ATP2B3 ATP6AP1 B3GALNT1 B9D1 BBS1 BCAN BEND6 BEX1 BHLHE22 BID BMERB1 BRINP2 C1QTNF4 C1orf216 C8orf34 CABCOCO1 CACNA1A CACNA1B CALB1 CALM1 CALM2 CALM3 CALY CAMK2A CAMK2B CAMK2G CAMK4 CAMKK2 CAMKV CAMTA2 CARMIL1 CARTPT CCDC191 CCDC28B CCDC30 CDS1 CHCHD10 CHN1 CHRD CHRM3 CIPC CLASP2 CLCN4 CLMP CLSTN1 CLTA CMPK2 CMTM5 CNDP2 CNR1 COA7 COPS7A CORO7 CPEB1 CPLX1 CPLX2 CPNE6 CPNE8 CRACDL CRLF1 CRTAC1 CRYM CRYZL1 CSAD CSDC2 CSGALNACT2 CTNNA2 CTXN1 CXCL14 CYCS CYP46A1 DAAM1 DACT3 DAPK1 DBI DCDC2 DCLK1 DEGS1 DGAT2 DGKE DGKG DIPK1A DIS3L DLG3 DLK2 DNAH2 DNM1 DOCK10 DOCK9 DOK6 DPF1 DRC1 DRC11 DSEL DTNB DYNC1I1 DZIP1 ECE2 EEA1 EEPD1 EFNB3 EGFR EIF4E3 ELMOD1 ELOVL4 ENOPH1 EPB41L3 EPHA4 EPHA5 ERG28 ESYT3 ETFRF1 ETV1 EWSR1 EXTL1 EZH1 FAAH FABP3 FAIM2 FAM107A FAM110B FAM168A FAM81A FGF13 FGF9 FILIP1 FKTN FMNL1 FN3K FRA10AC1 FRY FTH1 FUT4 FXYD6 FXYD7 GABBR1 GABRA5 GABRG2 GALNT14 GALNT18 GARNL3 GAS7 GATM GBE1 GDA GDAP1 GEMIN8 GJB6 GLRA2 GLS GLS2 GNAL GPATCH4 GPD2 GPLD1 GPM6A GPM6B GPR155 GPR176 GPR37 GPR37L1 GPRASP1 GRAMD1C GRB14 GRIA1 GRIA2 GRIA4 GRID1 GRIN2C GRINA GRM1 GRM3 GRM4 GSTM1 GUCY1B1 GUK1 HAGHL HAPLN4 HERC3 HGSNAT HPCA HPCAL4 HSPD1 IBTK ICA1 ICAM5 IDUA IGFBP5 IGSF11 IL16 ITFG1 ITGB4 ITM2C ITPA ITPR1 ITSN2 JAKMIP1 JPH3 KALRN KCNAB1 KCNC1 KCNC3 KCNG2 KCNH4 KCNIP2 KCNJ6 KCNK4 KCNN2 KCTD1 KCTD4 KIF16B KIFAP3 KIFC2 KIFC3 KIRREL3 KIZ KLHL32 LARGE1 LARP6 LENG8 LGALS8 LGI1 LGI4 LIMCH1 LIN7B LMO3 LMO7 LNX1 LPIN2 LRFN5 LRRC23 LRRC49 MAGEE1 MAL2 MAOB MAP1A MAP4 MAP4K3 MAP7 MAPT MAST1 MATK MBP MCCC1 MDGA2 MEF2A MEF2C MGAT5B MGST3 MINDY3 MINK1 MLC1 MMP17 MMP24 MNMIP1 MOXD1 MPC1 MRAP2 MRM1 MRPL48 MTSS1 MTUS2 MYCBP2 MZF1 NAAA NAP1L2 NCALD NCAM1 NCAM2 NCDN NCOA1 NDRG1 NDRG2 NDUFA12 NDUFB9 NDUFS7 NEFL NELL1 NKIRAS1 NMB NMRK1 NPHP1 NPTN NPTX1 NPY1R NPY5R NR3C2 NRGN NRSN1 NRSN2 NRXN1 NRXN2 NT5E NTF3 NTM NTRK2 NTSR2 NUDT4 NXPH1 OLFM1 OSBP2 OXCT1 P4HTM PAMR1 PAQR6 PCDH20 PCLO PCSK5 PDE2A PDIA6 PER3 PFKFB2 PFKM PGBD5 PGM2L1 PHYHIP PI16 PIK3IP1 PIP5K1B PITPNM1 PITPNM2 PKD1 PKIB PLAAT3 PLCD3 PLCXD2 PLEKHB1 PLPPR4 PLXDC1 PLXNA2 PLXNA3 PLXNC1 PNCK PNKD PON2 PORCN PPP1R13B PPP1R14C PPP1R26 PPP1R3C PPP3CA PRKCB PRLR PRNP PRODH PRRT1 PTK2B PTPRD QTRT1 RAB11FIP4 RAB26 RAB27B RAB3A RAB40B RALGPS2 RALYL RAP1GAP RAP1GAP2 RAPGEF2 RAPGEF5 RAPGEFL1 RASA3 RASD2 RASGEF1A RBFOX1 RBKS RBM24 RBM5 RBP4 RERG RETREG1 REV3L RFT1 RHOV RIMKLA RIOX2 RIT2 RNF19A RNF207 ROGDI RRAGB RSPH10B RTN1 RTN3 RTN4 RUNX1T1 RYR2 S100B SCAF1 SCG3 SCG5 SCN2A SCN3B SCN4B SCN8A SEC14L2 SEMA4D SEMA6B SEMA6D SERINC1 SERINC5 SERPINI1 SETD3 SEZ6L2 SFXN5 SH3BGR SH3BP5 SHANK2 SHF SHTN1 SIN3B SLC12A5 SLC15A2 SLC1A3 SLC22A17 SLC22A3 SLC24A3 SLC25A18 SLC25A23 SLC26A8 SLC32A1 SLC35F2 SLC48A1 SLC4A3 SLC4A4 SLC6A1 SLC6A6 SLC9A6 SLCO1A2 SLCO1C1 SMARCA2 SMIM29 SMTN SNAP25 SNCA SNCB SNRPN SNX14 SOD1 SORL1 SPARCL1 SPEG SPOCK2 SPRYD4 SPTSSB SRPK2 SSTR2 ST3GAL5 STIM2 STMN2 STMN3 STX7 SUB1 SUGP1 SULT1A1 SYBU SYNPR SYT17 SYT4 SYT6 TACC2 TAMM41 TBKBP1 TCEAL1 TEX2 TGFA TGFB2 THRA TLCD1 TMCC3 TMEM127 TMEM132E TMEM14A TMEM150A TMEM268 TMEM38A TMEM59L TMEM80 TMSB4X TNIK TNR TOP1MT TPST2 TRAF3 TRERF1 TRIL TRIM14 TRPC1 TRPM3 TSLIG3C TSPAN7 TSPYL1 TTLL3 TTLL7 TUBA8 TUBB2A TUSC3 UNC5C VAMP2 VGLL4 WASF1 WDR13 WDR47 WDSUB1 WHRN WSB1 WSB2 YWHAE ZBTB20 ZBTB4 ZCCHC12 ZDHHC23 ZNF385B
Column: 42003_2018_277_MOESM3_ESM.xlsx-human_hiM_genes-hiM_genes_human
Caption: 2807 genes showed changes in expression in both datasets (overlap P = 3.8 × **1**)  Supplementary Data 1

Genes (713): AAAS ABCA8 ABL1 ACTN4 ADAMTS1 ADAMTS9 ADGRG1 AFDN AFF3 AGO2 AKAP12 ALAS2 ALDH16A1 ALDH18A1 ALG10 ALG8 ALKBH4 ALKBH5 ANGPT2 ANGPTL4 ANKS1A ANP32E ANPEP APLF ARAF ARF6 ARHGAP11A ARHGEF40 ARID4B ARIH1 ARL6IP5 ARMC1 ARPP19 ASAP1 ASCC2 ASCC3 ASF1A ASL ATG3 ATP11B AXL BAP1 BAZ1A BAZ2A BBX BCL10 BGN BLM BLOC1S6 BMP1 BNIP2 BRIX1 BRMS1 BTAF1 BUB3 BZW1 C14orf93 C18orf21 C19orf53 C1S C3orf38 CA12 CAD CALD1 CANX CAPG CAPRIN1 CARHSP1 CASP6 CASP7 CAV1 CAVIN2 CBFB CBLL1 CBLN1 CBX1 CCAR1 CCDC22 CCDC91 CCL2 CCN4 CCND1 CCNF CCNG2 CD2BP2 CD93 CDC34 CDC5L CDCA7 CDH23 CDK1 CDK12 CDK2AP1 CDKN1A CDKN2C CDKN3 CDT1 CDV3 CENPK CENPM CEP85 CEP97 CERK CGGBP1 CHMP1B CHST10 CHST14 CISD2 CIT CITED2 CKAP4 CLIC1 CMTM6 CNOT11 CNOT6 CNPY4 COL18A1 COL4A1 COL4A2 COL5A2 COMMD8 COPZ1 COQ8B COX16 CPNE3 CPSF2 CPXM2 CRABP2 CRB3 CREB1 CREM CRKL CRNKL1 CSNK2A2 CTDSP1 CTNNAL1 CTNND1 CTPS2 CTSC CTSK CTSZ CUEDC2 CUX1 CXXC5 DAPK3 DDX17 DDX39A DDX56 DEPDC5 DGKB DHX38 DNASE1L1 DNASE2 DNMT3A DNMT3B DOCK6 DOT1L DRG2 DUSP11 DYRK3 DYSF E2F5 E2F6 E2F8 EAPP ECI2 ECT2 EDNRA EFS EHD2 EHD4 EIF2B2 ELAVL1 ELK3 ELL2 ELMOD2 EMD EMP1 EMP2 EMP3 ENAH ENO1 ENTPD1 ENY2 EPB41 EPHA7 EPRS1 ERCC1 ERG ERI1 ERRFI1 EXOC5 EXOSC9 EYA3 EZH2 FAF2 FAM53C FANCA FAXDC2 FBL FBXL12 FBXO10 FBXO21 FEN1 FGFRL1 FHL1 FHL2 FHOD1 FKBP10 FKBP5 FLNA FLNC FN1 FNTB FOXK2 FOXO4 FRMD5 FRMD6 FXYD5 FZD3 FZD6 FZD8 GADD45A GADD45G GALNT2 GCFC2 GCNT1 GCNT2 GDAP2 GEMIN5 GET4 GINS1 GINS3 GINS4 GLCCI1 GLCE GLE1 GLMP GMFG GMNN GMPPB GMPS GNG11 GSPT1 GTF3C1 GTPBP2 H2AX H3C7 HBP1 HDLBP HES1 HEXB HIC1 HILPDA HIPK2 HMG20B HMGCL HS2ST1 HSF2 HSPB1 ID4 IER2 IFITM1 IL13RA1 IL4R INCENP INHBB INIP INPP5A INPP5K INTS11 IPO5 IPO7 IQGAP1 IQGAP3 ITFG2 ITGA1 ITGB1 ITGB3BP IWS1 JADE1 JRK KANSL1 KANSL2 KATNAL1 KCNK10 KCNN1 KCTD14 KCTD5 KDM1A KDM5A KDM5B KDM6B KIAA0040 KIAA0319L KIF18A KIF20A KIF22 KIF23 KIF5B KLC4 KLF10 KLF13 KLF6 KLHL24 L3MBTL3 LAMA4 LAMB2 LAS1L LBH LCA5 LEMD3 LGALS1 LHFPL6 LIMD1 LIMK1 LIMS1 LIN54 LIX1L LLGL1 LMAN1 LMAN2 LMNA LOX LOXL1 LPAR6 LRRC41 LRRC75A LRRFIP1 LRRFIP2 LTBR LURAP1L LYAR MAD2L1 MAD2L1BP MAD2L2 MAFF MAGI3 MAMDC2 MAP2K3 MAP3K20 MAP4K2 MAPK6 MAPKAP1 MAPKAPK2 MAPKAPK3 MAPRE1 MCL1 MCM2 MCM5 MCM7 MDFI MDFIC MDM2 METAP2 MFAP4 MKLN1 MLEC MMP19 MND1 MPLKIP MRPL44 MRPL45 MRPL51 MSI2 MTAP MTFP1 MTHFD2 MVB12A MYBL2 MYD88 MYH10 MYO9B MYOF NAA15 NAA50 NAB1 NARS1 NATD1 NCAPD2 NEDD9 NES NEU1 NFE2L2 NFKB1 NFKB2 NFKBIB NIBAN2 NIFK NKAIN1 NOTCH1 NPAT NR1H3 NSD2 NSMCE1 NSMCE2 NSMCE4A NSUN4 NUDT5 NUF2 NUP155 NUP214 NXPH4 OGDH ORC3 ORMDL2 OTULINL OXNAD1 PABPC4 PACSIN2 PAFAH1B2 PAN3 PAPOLA PARD6B PARP4 PARVA PATJ PATL1 PAXIP1 PBDC1 PBRM1 PBX3 PCBP3 PCBP4 PCGF2 PCNA PCNX4 PDCD4 PDCL PDK3 PDLIM1 PDLIM5 PDS5A PEPD PGF PHF2 PHF8 PIDD1 PIEZO1 PIGM PIH1D1 PKM PLAT PLEKHO1 PLIN2 PLOD1 PLOD2 PMEPA1 POGK POGLUT2 POLB POLE2 POLE3 POLG POLR2A PPHLN1 PPM1A PPP1R18 PPP4R1 PPP4R2 PPP4R3A PRC1 PREB PRKAB1 PRKD2 PRKD3 PRKDC PRKRIP1 PROCR PROS1 PRP4K PRPF18 PRPF38B PRSS23 PRTFDC1 PSIP1 PSMA3 PSMD5 PSMD6 PSMD8 PSME1 PSME4 PTBP1 PTP4A1 PTPN12 PTPN21 PTPRF PUM2 PXN QPRT RAB27A RAB32 RAB34 RAB3GAP2 RAD18 RAD54L2 RAI14 RARG RASGRP1 RAVER2 RBBP5 RBL1 RBM15B RBM38 RBM4 RBM47 RBMS1 RBMS2 RBP1 RBPJ RBX1 REEP4 RHBDL3 RHOBTB3 RIF1 RIOK3 RLIM RMND5B RNASEH2A RNF114 RNF168 RNF217 RNF38 RNF40 RNLS ROCK2 RPS6KA1 RPS6KA3 RRAS RRP1B RUFY1 RWDD4 RYBP SAXO6 SCARB2 SCLT1 SDC1 SDC4 SDE2 SEC24D SEMA6A SERINC2 SERP1 SERPING1 SESN3 SF3A1 SGPL1 SHB SHC1 SHROOM3 SKIDA1 SLC1A5 SLC20A1 SLC25A37 SLC2A1 SLC39A1 SLC39A14 SLC39A6 SLC3A2 SLC47A1 SLC7A3 SLC7A5 SLC7A6 SLC7A8 SMAD1 SMAD2 SMAD4 SMARCA5 SMC5 SMC6 SMG6 SMG8 SMNDC1 SNRPA SNRPB SNX1 SNX2 SOX11 SOX7 SP1 SP110 SPC25 SPDL1 SPINDOC SREK1 SREK1IP1 SRF SRSF4 SRSF9 STAG2 STC2 STK38L STK40 STT3B SULF2 SUPT16H SUPT4H1 SYDE1 SYNCRIP SYS1 TACC3 TAF1 TAF5 TAF6L TAGLN2 TARS1 TAX1BP3 TBC1D15 TCF19 TCOF1 TENT2 TES TEX30 TFDP2 TGFB1I1 TGM2 THBD THG1L TIFA TIGD5 TIMP1 TINF2 TIPARP TLN1 TM4SF1 TMA16 TMEM129 TMEM14C TMEM170A TMEM39A TNFRSF12A TNFRSF1A TNIP1 TNIP2 TNPO1 TNS1 TOR1AIP2 TOX4 TP53 TPBG TRH TRIM33 TRMT10A TSPAN6 TSPO TSTD2 TTC9C TTF2 TTYH1 TUBB TUBB6 TWSG1 TXLNA TXNRD1 TYMS UBE2D3 UBE2G1 UBE2H UBE2Q2 UBE2T UBTD2 UCK2 UNC45A URB2 USO1 USP28 USP38 USP6NL UTP15 VAMP5 VASP VCAN VCL VEZF1 VIM VIRMA VRK1 VWF WAPL WDFY2 WDR36 WDR41 WIPI1 WLS WRAP53 WWC3 XBP1 XPO1 XPO4 XRCC5 XRN1 XTBD1 YME1L1 ZBTB44 ZC3H3 ZDHHC3 ZFAND3 ZFP36L1 ZFP36L2 ZFR ZNF180 ZNF207 ZNF219 ZNF281 ZNF367 ZNF410 ZNF423 ZNF521 ZNF585A ZNF646 ZNF777 ZW10 ZYX
Column: 42003_2018_277_MOESM3_ESM.xlsx-human_hiI_genes-hiI_genes_human
Caption: 2807 genes showed changes in expression in both datasets (overlap P = 3.8 × **1**)  Supplementary Data 1

Genes (344): ABHD12 ABHD6 ABHD8 ABLIM3 ACOT7 ADAP1 ADD3 ADGRB2 ADGRB3 ADHFE1 ADORA1 AGAP3 AGT AKAP7 AKIP1 ALCAM ALDH1L1 ALDOC ANKDD1A ANKRD13D ANKRD6 ANO3 APOE AQP4 ARGLU1 ARHGAP20 ARHGEF28 ARHGEF3 ARL3 ARPC2 ASAH1 ASIC2 ATP1A1 ATP1A2 ATP1B2 ATP2A2 ATP2B3 ATP6AP1 B9D1 BBS1 BCAN BEX1 BID C1QTNF4 C1orf216 CACNA1A CALB1 CALM1 CALM2 CALM3 CALY CAMK2A CAMK2G CAMKK2 CAMKV CARMIL1 CCDC191 CCDC28B CCDC30 CDS1 CHN1 CIPC CLASP2 CLCN4 CLMP CLTA CNR1 COPS7A CORO7 CPEB1 CPLX1 CRTAC1 CRYM CSAD CTXN1 CXCL14 DBI DCDC2 DEGS1 DGAT2 DNAH2 DOCK10 DOCK9 DOK6 DPF1 DRC11 DSEL DTNB DYNC1I1 DZIP1 EFNB3 EGFR EIF4E3 EPB41L3 EPHA4 ESYT3 ETV1 EWSR1 EXTL1 FAAH FAIM2 FAM107A FAM110B FAM168A FGF13 FILIP1 FKTN FMNL1 FN3K FRY FTH1 FXYD7 GABBR1 GABRA5 GALNT14 GALNT18 GAS7 GATM GBE1 GDA GDAP1 GEMIN8 GJB6 GLS GLS2 GNAL GPATCH4 GPD2 GPLD1 GPM6A GPM6B GPR155 GPR176 GPR37 GPR37L1 GPRASP1 GRAMD1C GRB14 GRIA1 GRIA2 GRINA GRM1 GRM3 GRM4 GSTM1 GUCY1B1 GUK1 HPCAL4 IBTK ICA1 IDUA IGFBP5 ITFG1 ITGB4 ITM2C ITPA ITPR1 JPH3 KALRN KCNH4 KCNIP2 KCNN2 KCTD4 KIF16B KIFAP3 KIFC2 KIFC3 KIZ LARP6 LENG8 LGI4 LIMCH1 LIN7B LMO3 LMO7 LRFN5 LRRC23 MAL2 MAOB MAP1A MAP4 MAP7 MAPT MAST1 MBP MDGA2 MEF2C MGST3 MINK1 MLC1 MMP24 MRPL48 MTSS1 MTUS2 MYCBP2 NAP1L2 NCALD NCAM1 NCAM2 NCDN NCOA1 NDRG1 NDRG2 NDUFA12 NDUFB9 NEFL NELL1 NKIRAS1 NMB NMRK1 NPTN NPTX1 NRGN NRSN2 NRXN1 NT5E NTM NTRK2 OLFM1 PAMR1 PAQR6 PCDH20 PCLO PCSK5 PDIA6 PFKFB2 PFKM PHYHIP PI16 PIP5K1B PITPNM1 PITPNM2 PLAAT3 PLCD3 PLEKHB1 PLPPR4 PLXNA2 PLXNC1 PNKD PON2 PPP1R13B PPP1R14C PPP1R3C PRKCB PRNP PRODH PRRT1 PTPRD RAB11FIP4 RAB26 RAB3A RALGPS2 RALYL RAPGEF5 RASA3 RBM24 RBM5 RERG RETREG1 REV3L RIOX2 RNF19A RNF207 ROGDI RTN1 RTN3 RUNX1T1 RYR2 S100B SCG3 SCG5 SEC14L2 SEMA4D SEMA6B SEMA6D SERINC1 SEZ6L2 SH3BP5 SHANK2 SHTN1 SIN3B SLC15A2 SLC1A3 SLC22A17 SLC24A3 SLC32A1 SLC35F2 SLC4A4 SLC6A1 SLC6A6 SLC9A6 SLCO1A2 SLCO1C1 SMARCA2 SMIM29 SMTN SNAP25 SNCA SNCB SNRPN SORL1 SPARCL1 SPEG SPOCK2 SPTSSB SRPK2 ST3GAL5 STIM2 STMN2 STMN3 SULT1A1 SYBU SYT17 SYT4 SYT6 TACC2 TAMM41 TGFA TGFB2 THRA TMEM127 TMEM132E TMEM59L TMSB4X TNIK TNR TRAF3 TRERF1 TRIL TRIM14 TRPC1 TSLIG3C TSPAN7 TTLL3 TUBB2A UNC5C VAMP2 VGLL4 WDR47 WSB1 WSB2 YWHAE ZBTB20 ZDHHC23
Column: 42003_2018_277_MOESM14_ESM.xlsx-ALS_hiM-Gene
Caption: Supplementary Data 12

Genes (364): ABCA2 ABHD12 ABI1 ABLIM3 ACAT1 ACOT4 ACOT7 ACSL1 ACSL4 ADAM11 ADCY8 ADD3 ADGRB2 ADHFE1 ADORA1 AGAP3 AGT AKAP5 AKAP7 ALCAM ALDOC ANKDD1A ANKRD6 ANO3 APC2 APOE AQP4 ARHGAP20 ARHGEF3 ASAH1 ASIC1 ASIC2 ATP1A1 ATP1B1 ATP1B2 ATP2A2 ATP2B3 B3GALNT1 B9D1 BCAN BEND6 BEX1 BHLHE22 BID BMERB1 BRINP2 C1QTNF4 C1orf216 C8orf34 CACNA1A CACNA1B CALB1 CALM1 CALM3 CALY CAMK2A CAMK2B CAMK2G CAMK4 CAMKK2 CAMKV CAMTA2 CARTPT CCDC191 CCDC30 CHN1 CHRM3 CLCN4 CLMP CLTA CMTM5 CNR1 CORO7 CPEB1 CPLX1 CPLX2 CPNE6 CPNE8 CRTAC1 CRYM CRYZL1 CSAD CTNNA2 CTXN1 CXCL14 CYP46A1 DAPK1 DBI DCLK1 DEGS1 DGAT2 DGKG DLG3 DLK2 DNAH2 DNM1 DOCK10 DOK6 DRC11 DTNB DYNC1I1 DZIP1 ECE2 EEA1 EFNB3 EGFR ELMOD1 ENOPH1 EPHA4 EPHA5 EWSR1 EXTL1 FAAH FABP3 FAM107A FAM110B FAM81A FGF13 FILIP1 FKTN FMNL1 FRA10AC1 FRY FXYD6 FXYD7 GABBR1 GABRA5 GABRG2 GALNT14 GAS7 GATM GBE1 GDA GDAP1 GLS GLS2 GNAL GPLD1 GPM6A GPM6B GPR155 GPR37L1 GPRASP1 GRB14 GRIA1 GRIA4 GRM1 GRM4 GSTM1 GUCY1B1 HPCA HPCAL4 ICA1 ICAM5 IGFBP5 IGSF11 ITFG1 ITGB4 ITM2C ITPA ITPR1 ITSN2 JAKMIP1 JPH3 KALRN KCNAB1 KCNH4 KCNIP2 KCNJ6 KCNN2 KCTD1 KCTD4 KIFAP3 KIFC2 KIFC3 LARGE1 LARP6 LGALS8 LIMCH1 LIN7B LMO3 LMO7 LNX1 LRFN5 LRRC23 LRRC49 MAGEE1 MAL2 MAOB MAP1A MAP4 MAP7 MAST1 MATK MBP MEF2C MGAT5B MGST3 MINK1 MLC1 MMP17 MMP24 MOXD1 MRAP2 MYCBP2 NAAA NAP1L2 NCALD NCAM1 NCAM2 NCDN NCOA1 NDRG2 NEFL NELL1 NKIRAS1 NMRK1 NPTN NPY1R NPY5R NR3C2 NRGN NRSN1 NRSN2 NRXN1 NRXN2 NT5E NTF3 NTRK2 NUDT4 NXPH1 OLFM1 OXCT1 P4HTM PAMR1 PAQR6 PCDH20 PCSK5 PDE2A PDIA6 PGBD5 PGM2L1 PIP5K1B PKD1 PKIB PLAAT3 PLCD3 PLCXD2 PLEKHB1 PLPPR4 PLXNA2 PLXNA3 PLXNC1 PNCK PON2 PPP1R14C PPP1R26 PRKCB PRNP PTK2B PTPRD RAB11FIP4 RAB26 RAB27B RAB3A RAB40B RALGPS2 RALYL RAP1GAP2 RAPGEFL1 RASGEF1A RBFOX1 RBM24 RBP4 RERG RETREG1 RFT1 RIMKLA RNF19A ROGDI RRAGB RSPH10B RTN1 RTN3 RTN4 RUNX1T1 RYR2 S100B SCAF1 SCG3 SCG5 SCN2A SCN3B SCN4B SCN8A SEC14L2 SEMA4D SEMA6B SERINC5 SERPINI1 SEZ6L2 SH3BGR SH3BP5 SHANK2 SHTN1 SIN3B SLC12A5 SLC1A3 SLC22A17 SLC25A23 SLC26A8 SLC32A1 SLC35F2 SLC48A1 SLC4A4 SLC6A6 SLC9A6 SLCO1A2 SLCO1C1 SMTN SNAP25 SNCA SNRPN SOD1 SORL1 SPARCL1 SPOCK2 SPTSSB SRPK2 SSTR2 STIM2 SUB1 SULT1A1 SYBU SYNPR SYT17 TACC2 TCEAL1 TEX2 TGFA TGFB2 TLCD1 TMCC3 TMEM14A TMEM268 TMEM38A TMEM59L TMSB4X TNR TRIL TRIM14 TRPC1 TRPM3 TSPAN7 TTLL3 TUBB2A VAMP2 WASF1 WDR47 WSB1 WSB2 ZBTB20 ZCCHC12 ZDHHC23
Column: 42003_2018_277_MOESM14_ESM.xlsx-ALZ_hiM-Gene
Caption: Supplementary Data 12

Genes (168): ABCC8 ABHD12 ABI1 ABLIM3 ACOT4 ACOT7 ACSBG1 ACSL4 ADAM11 ADCY8 ADGRB2 ADGRB3 ADHFE1 ADRA1D AGAP3 ALCAM ALDH1L1 ALDH2 ALDOC ANKRD6 APOE ARHGAP20 ASIC1 ASTN1 ATP1A1 ATP1B1 ATP2A2 ATP2B3 B3GALNT1 BCAN BEND6 C1QTNF4 CABCOCO1 CACNA1A CALY CAMK2B CAMK2G CARTPT CCDC28B CDS1 CHN1 CLTA CORO7 CPLX1 CPLX2 CPNE6 CRYM CTXN1 CYCS DBI DCLK1 DLK2 DNM1 DOCK10 DRC11 DYNC1I1 ELOVL4 ENOPH1 EPB41L3 EPHA4 ETFRF1 EXTL1 FAAH FABP3 FAIM2 FAM107A FAM81A FGF9 FKTN FRY GABRG2 GARNL3 GLRA2 GLS GLS2 GNAL GPATCH4 GRINA GSTM1 ICA1 IGFBP5 IGSF11 ITPR1 KCNAB1 KIFAP3 KLHL32 LIN7B LMO7 LRFN5 LRRC49 MAGEE1 MAP4 MGST3 MOXD1 MRAP2 NAP1L2 NCALD NCAM1 NCOA1 NDRG2 NDUFA12 NEFL NELL1 NKIRAS1 NR3C2 NRXN1 NTM OSBP2 PFKM PIK3IP1 PIP5K1B PKD1 PNKD PORCN PPP1R14C PPP1R26 PRKCB PRODH PTK2B PTPRD RAB11FIP4 RAB26 RAB3A RAP1GAP RASA3 RBFOX1 RBP4 RIMKLA RIOX2 ROGDI RRAGB RTN1 RTN3 RTN4 RUNX1T1 SCN2A SCN4B SEMA6D SHANK2 SIN3B SLC12A5 SLC22A17 SLC32A1 SLC6A1 SLC9A6 SMTN SNAP25 SNCB SPTSSB SRPK2 ST3GAL5 STIM2 SUB1 SYT17 TGFA TMEM14A TMEM268 TMEM38A TMEM80 TMSB4X TNR TRERF1 TRPC1 TUBA8 WASF1 ZBTB20 ZBTB4 ZNF385B
Column: 42003_2018_277_MOESM14_ESM.xlsx-ASD_hiM-Gene
Caption: Supplementary Data 12

Genes (149): ABHD6 ABI1 ACOT7 ACSBG1 ADAM11 ADCY8 ADGRB3 ADRA1D ALCAM ALDH1L1 APOE AQP4 ARPC2 ATP1A2 ATP1B1 ATP1B2 ATP2A2 B3GALNT1 CACNA1A CALB1 CALM1 CALM2 CALM3 CAMKK2 CARMIL1 CCDC28B CHRM3 CLASP2 CLCN4 CLTA CPEB1 CRYZL1 CYCS DAPK1 DCLK1 DEGS1 DIPK1A DLG3 DOCK9 DRC11 DSEL ENOPH1 EPB41L3 EPHA5 ETFRF1 ETV1 FAAH FABP3 FAM107A FAM110B FGF13 FGF9 FRY GABRA5 GABRG2 GAS7 GBE1 GDAP1 GLS GNAL GPR155 GRAMD1C GRIA1 GRIA2 GRIA4 GRM1 GRM3 GSTM1 GUCY1B1 IBTK ITFG1 ITGB4 ITM2C ITPR1 KCNJ6 KCTD4 KIFAP3 LGALS8 LGI1 LIMCH1 MAPT MAST1 MEF2C MINDY3 MINK1 MLC1 MTSS1 MYCBP2 NAP1L2 NCOA1 NEFL NELL1 NPTN NRXN1 NTF3 NTRK2 PAMR1 PDIA6 PIP5K1B PITPNM1 PKIB PLCD3 PPP1R13B PPP1R3C PRODH PTPRD RAB40B RALGPS2 RAPGEF5 RETREG1 REV3L RIT2 RTN1 RTN4 RUNX1T1 RYR2 SCG5 SEC14L2 SERINC1 SERPINI1 SH3BP5 SLC15A2 SLC25A23 SLC32A1 SLC4A4 SLCO1C1 SMARCA2 SMTN SNAP25 SNCA SNRPN SORL1 SPARCL1 SRPK2 STMN2 STX7 SUB1 SYT17 TMEM14A TMEM80 TRPC1 TSPYL1 TTLL3 TTLL7 TUBB2A WASF1 WDR47 WSB2 YWHAE
Column: 42003_2018_277_MOESM14_ESM.xlsx-BPD_hiM-Gene
Caption: Supplementary Data 12

Paper: PMC6342824 (part 2 of 4)
